Gene lists read by software from the paper's tables and supplementary files (Rummagene). Names were converted to human gene symbols, whatever the organism studied; row order is not kept.

Genes (36): APOM B2M A2M C3 APOL1 HPX SAA4 SERPINC1 RBP4 KNG1 HP APOC3 HRG VTN FGG AMBP APOC4 APOD APOA2 APOA4 ITIH4 APOC2 LPA APOC1 LCAT PON1 SAA1 F2 APOE CLU CFH APOB FGA FGB TF FN1
Column: pone.0034107.pdf-2-Gene_symbol

Paper: PMC3309955
